Source: Rummagene, which extracts columns of genes from supplementary tables. Genes are given as human symbols even where the study used another organism, and not in the table's order.

Genes (18): AMOTL2, BCL2L11, BMF, CCNC, DYNLL1, ERRFI1, GLIPR1L1, MED12, MYO18A, NDUFS6, NF1, NF2, PSG3, PTEN, SMARCE1, SOX4, SPRR2E, VDAC2
Column: jciinsight-8-173688-s033.xlsx-Fig_1B-Fig1B_Genome-wide_CRISPR_screening

Paper: PMC10807714
